Paper: PMC11975158
Source: Rummagene, which extracts columns of genes from supplementary tables. Genes are given as human symbols even where the study used another organism, and not in the table's order.

Column: TAN-105-e70163-s001.docx-0-HLA_locus
Genes (6): HLA-DRB1, HLA-DQB1, HLA-A, HLA-C, HLA-DQA1, HLA-B
